Paper: PMC3694235
Source: Rummagene, which extracts columns of genes from supplementary tables. Genes are given as human symbols even where the study used another organism, and not in the table's order.

Column: bjc2013233x1.xls-Sheet1-Unnamed_9
Caption: Click here for additional data file
Genes (176): ABLIM1, ACAD10, ACOXL, ACTBL2, ACTC1, ADGRB3, AMIGO2, ANK2, ANKLE1, ANP32A, ANP32D, ANXA13, ANXA9, AR, ARID1B, ASIP, ATM, BACH1, BAIAP2L1, BAK1, BARD1, BIK, C16orf78, C2, CASP8, CCDC178, CCHCR1, CCNE1, CD180, CD200R1L, CDC42BPB, CDKAL1, CDKN1A, CEP152, CFAP57, CHL1, CLVS2, CNTN6, CSNK1A1, CWC22, DAB2, DCC, DHX35, DLG2, DMAC1, DMRT1, DNAH11, DNAH12, DNAH5, DSCAM, DTNB, DUSP10, DYNC2H1, EFCAB11, EGFR, EIF3H, EIF4E2, EPAS1, EPHA10, ERAP1, ERBB4, ESR1, ETS2, EVC, EXOC2, FGF10, FGF12, FGFR2, GATA3, GLB1, GPATCH2L, GSTM1, HECTD4, HLA-DQA1, HLA-DRA, HLA-DRB5, HNF1B, IL13, INHBA, INSC, INTS10, IRF8, ITPR2, KIF13A, KIF16B, KPNA5, LAMA5, LMO1, LNX2, MBIP, MC1R, MED13L, MICA, MICB, MIPEP, MLLT10, MLPH, MN1, MRPS30, MSMB, MTMR3, MX2, MYC, MYNN, NAT2, NR2F2, NRG1, OR8U8, PARP1, PDE4D, PELI2, PHLDB1, PKIA, PLA2G6, PLCE1, PLCL1, POLD3, PPL, PRLHR, PRPH, PSCA, PTH2R, PTPRJ, PTPRU, RAD51B, REL, RNASE9, ROPN1L, RPL6, RTEL1, RUNX1, SCARB1, SEMA5B, SFPQ, SHROOM2, SKAP1, SLC12A2, SLC14A1, SLC1A1, SLC22A1, SLC22A3, SLC45A2, SLC4A7, SLCO3A1, SMAD7, SNX16, SPATA16, SSBP2, SYK, TAB2, TAFA5, TARDBP, TBL1XR1, TERT, TFF1, TFRC, TIPARP, TMTC2, TNC, TNRC6B, TOX3, TP63, TSEN2, TYR, UBAC2, ULK4, UNC5CL, UPF2, VGLL3, XXYLT1, ZBTB20, ZBTB38, ZNF280B, ZNF365, ZNF577, ZNF652
